Paper: PMC12591808
Source: Rummagene, which extracts columns of genes from supplementary tables. Genes are given as human symbols even where the study used another organism, and not in the table's order.

Column: 7800569.f1.xlsx-Table_S1_GCST90016564-exposure; 7800569.f1.xlsx-Table_S2_GCST90243958-exposure
Genes (2461): NUP210 CD59 ITGAE IFNGR2 CD82 GPR162 TNKS2 ACTN1 CKLF ADAM17 GCLC GPBAR1 TLR1 PLSCR3 HP CSNK1A1L ACVR1B CCNA2 DPP4 CD226 TUBB RTN3 TUBA4A FAS CHRFAM7A HSPB1 F2RL1 GZMH HLA-DPB1 DHRS3 HDAC3 LTF H4C12 NAALAD2 TFF3 SERPINB2 DGAT1 CACNA1A RORC MLKL L3MBTL1 RPS6KB2 SEMA3A TXNRD2 DERL1 ITGA4 CAPN2 GH1 BACE2 LILRA2 CILK1 LGR4 PLEK CXCR2 JAML GPI CPA3 IFNGR1 SLCO4A1 CHGB TUBA1C PVR LRP8 TAC3 MAP2K5 ADAM10 ITGB7 CSF2RB CACNA1H TMEM123 PCSK5 WNT3 AMD1 NKTR DUT RPS6KL1 TARS1 TGM3 GPR160 HABP4 GPR153 ALDH16A1 IL18 QSOX1 TFRC KLHL12 CCNA1 PLBD1 DBH ADA PDK1 BOLA3 NAPSA CR1 HLA-C EDAR PKD2L1 STK38L SLC22A17 CPT2 TDP1 PSMB7 FUCA1 LYN C4BPB DNAJB11 CRIM1 CALU HMGB2 SEMA7A CCNT1 CAPZA2 LY86 NTNG1 PSMB11 CTNNB1 LINGO2 IL17RC C4B KBTBD8 FPR1 ALDH7A1 UBE2N SGK3 ATG4C CD209 CD79B HMGB1 RPS6KA4 H6PD KDSR CA13 SRD5A1 H4C8 CD300LB ALOX15B CSK KLHL9 UGT2B11 ITGA2 ANKK1 THRA LILRA5 MAP4K4 GSTM3 FLT4 MAST4 IFNAR2 MARK4 DNMT3B ABCA13 ASIC1 CLSTN1 PDE6C HRH4 RIOK1 ATP2B2 PDE4A CD86 C3 HLA-DOB OLFML2A VAMP1 TRPC3 NEK4 CDC42BPA LAIR1 KCNK17 CDC25B LPAR2 CD3D CBLN3 ESRRA TUBB2A H3-3A SMC3 IL18RAP PRMT3 HSD17B1 RYK ATP2A3 TNKS CXCL1 CAD ALDH6A1 ACKR1 DCT LRRK1 SHISA2 PGF XBP1 CA2 FBN2 SIRPB1 IRAK4 SIGLEC11 COL5A1 AGRP BLM LY9 KLHL33 LIMK2 EFNA5 IGFBP2 METRN LMTK3 ADHFE1 FKBP1A XCR1 CD14 KISS1R FGFR1 ADAMTS10 TNFRSF10B ITGAV CTSE CYP46A1 NR1D1 COL18A1 ADAMTS6 IL7R SERPINB1 LRP1 SCN8A PPIL6 PRSS1 ATP2C1 PLA2G4B CD70 ECE1 FKBP7 H3C4 OPRL1 SPP1 CA4 PDGFB ATP1A4 THBS1 EIF2AK1 PRB3 ALDH1A1 CD274 CACNG6 SERPINB8 MAPK13 DOT1L TGFBR2 ABCA3 GSTO2 TNF CYP2U1 LY96 FGR TIMP3 RET ATM NUCB2 UTS2B IL20RB KRT8 IL2RA SOD2 ITIH4 GRN THBS3 FAM3B NEK8 IKBKB DRAXIN SEMA3C BACE1 PREP KLHL23 GGT5 UHMK1 LAMA5 LY75 TPSAB1 GP5 KCNK13 TMIGD2 CEL MERTK CRHR2 GFPT1 BTLA CCR10 GRM2 CDK19 SLC6A19 KL PYGL GHRL FLRT1 PHOSPHO1 ABCC6 GALE MTOR SDC2 CTRC ACACB PAOX RPS6KA5 CAPNS1 TUBA1B TGFBI DNASE1 LTB STK4 STK36 COL19A1 GYPB LMNA KCNK7 PROS1 PLOD1 RGS12 PLK3 SLC29A3 PLBD2 APAF1 SV2A STX1A TNFSF12 PDIA3 KCNG1 PLA2G7 LRRC4 SIGMAR1 FUCA2 CASP8 CAMK2G GPR17 SGK2 TNK1 KIR3DL2 CATSPER1 PPID SLC6A20 CNP KCNC3 HCK CCR1 PTPN22 CISD1 CAMK1 ATRAID ADORA1 ITGB5 MME STK25 SIRPA CCR7 PRSS22 STK10 ABCG2 HS3ST1 LEFTY1 ADAMTS5 ECM1 GPA33 ERP29 TNFRSF10D ABI3BP ANGPT4 DPP8 ROR1 COCH CYP21A2 PRKCD CACNA1I TGM1 CYP24A1 TULP3 TNFRSF25 SLAMF7 PSEN2 PROZ FKRP HSPH1 TM2D1 MAK CSNK1A1 CD72 PDE2A CCL4 PSAP SOD1 KCNJ2 STK17B SLC12A4 IL15RA CDK17 SULT2B1 GLB1 CHEK1 APH1A SIRT1 PMEL CXCL5 SAE1 CELSR2 CCL25 EPHB1 AKR1B1 CASP9 RPS6KA1 SPINK2 LARS1 KLHL27 TBXA2R DDR1 MR1 FAM3C HDAC11 SIGLEC6 CDK9 FCGR3B EREG REV3L SLC22A3 ACP1 ALOX5 MELTF ERO1A COL26A1 SOAT1 TNFRSF14 NR2F6 ITGAX CDK5R1 SLC5A6 KLHL21 PIM3 TESK2 KCNN3 PINK1 ABCC1 CHEK2 SPINT1 SPARC SIRT3 PTGDR QDPR HSPA1B MAP4K2 EHMT1 AKR1C1 SIGLEC10 GPX1 MMP25 CD244 CTSZ MGMT KMO MGST3 CXCR1 DNMT3A TAPBPL DHODH CACNB3 MTAP BCL2A1 HTR6 PTP4A1 CYP26B1 LCN8 ACE CSNK1E RETN FPR2 MAP3K4 CACNA1C OBSCN GAA ABHD16A CHRNB1 ADRB2 AGRN TREM1 TPCN2 SORD MGLL MGST2 PDE7A PPT1 POLE F2RL3 PRKD1 CD84 IGFBP6 POGLUT1 BAMBI GABBR1 TXK PPP3CA NPC1 KLHL28 MPZ FCN1 DHRS4 ADGRE2 GPR183 SIGLEC9 EDN3 SULT1B1 FURIN SLC22A4 MFGE8 APEX1 ACP3 PSMB3 MAPK14 FGF17 PDIA6 DHRS9 OLFML1 NODAL PTPRJ PPIH EIF2AK4 CAPN1 GPR42 SLC18A2 FNTB LMTK2 S100A12 CYP2E1 HSPG2 GRIK3 SDC4 CDCP1 TIE1 CD37 TM4SF1 RHD GLIPR1L1 TNK2 MAP3K10 NDFIP1 AIMP1 PSMB1 NUCB1 HRH1 CNTNAP3 TXNDC12 CST3 CD151 ITGB3 NOD2 PDGFA GNAS KLHL5 CHST13 IGF2 GRK5 STK17A AKT3 KLHL24 LAMA2 OXER1 ITGA7 IGFBP7 CACNB4 NR1I2 HLA-A SERPINF2 INSR PRSS53 GSTM5 EBPL GPR75 VIM SLAMF8 DPEP3 PRKAB1 DHRS1 KDM4C ALDH1B1 MYLK4 SLC1A3 SRM BTN3A1 ALDH3A2 ATP1B1 SELENOP TUBA1A SLC6A9 COL10A1 IL15 ADM2 PRKCH NEK11 THRB SUMF1 GZMK PHKG1 FN1 ST3GAL1 XYLT1 IFIT1 SCN4A CDK8 LNPEP TIMP2 PLA2G4A ST3GAL3 CTSL PTGDR2 EGF LILRA4 S1PR2 CXCL8 CLCN2 ULK4 LEAP2 RTN4 GPR3 SCD TPP1 SLC28A3 CRTAM ATRN LAG3 CELA1 LAD1 LPAR5 CDK4 LIMK1 BGLAP NOG ITPR1 MAPK11 CXCL9 CSNK1D TEC STK32C SLC5A9 AXL P2RY14 OLFM4 TSSK6 CYP2D6 TXN AKR1C3 AKR1A1 FARS2 SEMA4D PTK6 KLHL35 AGGF1 ADGRL1 ABCB8 CHST12 SLC27A1 TPMT CD38 GPR25 EDEM2 PTPN7 SLC22A14 SLC5A10 KLHL7 PF4V1 PDCD1LG2 KALRN HCAR1 TLR4 PPIL1 CHADL KIR2DS4 DST CPA5 OVCH1 CLEC11A TAFA1 VCL CCL28 PIK3CA CACNA2D4 F10 HSPA5 ADGRE3 PLAUR SLCO3A1 FFAR4 SIAE SLPI H3C6 ADM ALOX15 CTDSP1 CCN2 TWSG1 MVD PRR29 RARA IKBKE FPR3 TUBB2B TRPM2 VSIG2 P4HA1 HLA-DPA1 KCNQ4 GYPC NID1 EPAS1 TGFB2 TLR6 KLRC2 TCN2 KCNE1 TNFRSF10C CTSH ABL2 GPR27 GPX2 KCNJ15 GPR141 STK40 SIK1 ABCA1 VDR CHIT1 TNFRSF4 ATP2A2 KCNC4 WNT10A PDE6D MBTPS1 MYO3B BICD1 DCLK2 CD109 SLC18A1 TPH1 OMG F5 RXFP2 JAM3 ADK NAXE PRP4K KBTBD7 AEBP1 CFH RPN2 MANF CCL3L3 NPTX2 KCNB1 NCR1 MAPK8 EHMT2 MPZL3 FBLN7 COL11A2 NBL1 FOS MATK UMPS AMH RIPK3 GCK MLX CTSD HLA-DRB1 YWHAG FGFBP3 KCNJ12 GZMA ESM1 RNASE1 SPX P2RY1 PASK COL27A1 KIF11 ABL1 AZIN1 ERBIN UTP11 PDE1B METAP1 IRAK2 CYB5D2 OVGP1 KSR1 RCE1 NIM1K APH1B NAMPT HTT BMP8B PNP SLC2A1 MPO FAM20A P2RX4 CYP1B1 FCGR2C GDF9 DAPK3 CSF1 KCNH3 DAPK1 LEPR TNFRSF19 TLR10 NMT1 PPME1 MAP4K5 COL4A3 SLC22A5 IL7 SIK2 P2RY13 GAK SRC NECTIN1 CDK14 WNT11 FGFRL1 NR2C1 CCDC3 FLT3LG PLTP NTN1 MMP15 GNRH1 FST GPLD1 ADORA2B BPNT1 TUBB4A ISG15 EMC10 DYRK4 LOXL3 KDM1B FNDC5 KCNS1 MMRN1 SLC12A6 PTGFR AURKC COL6A2 CDH13 GPR18 NQO1 NCEH1 PLK2 BIRC5 KLHL25 HLA-DQA2 CD33 TPO CD36 KAT2B GPR85 SFRP2 CSNK1G3 TK1 PRADC1 NRG1 JAK1 CSF1R CDKN1A COL5A3 PPARG CTSW UBA6 PTGS1 ABCC2 TNFSF13B GPR68 CASP1 LDHB C5AR1 KLHL2 FCER1A ENC1 PDE6G ENDOU TYK2 ENPP1 CSF3R GPER1 COQ8B CEACAM3 TRPV1 TKT CHST2 ACP5 DYRK1A IL1RAP PDCD4 CCR3 PAK2 NCOR2 ICMT FFAR2 FCRL1 UGT8 GYPA KLHL18 PCOLCE PIM1 KDM1A RNASE3 HLA-DRB5 MAP3K2 ICOS GUCY1A1 EFTUD2 HGF ABCB4 KLK14 PMP22 BMP8A GPX4 PPM1B MDM2 LILRA6 BST1 MAP2K4 HILPDA EIF4A1 EMID1 MAPK3 KLHL3 GANAB CTSG HMOX1 SERPINB10 TUBB6 CHRNA10 PARP1 C8G PIGK POMC CXCL10 PPP5C THBS2 RASGRP3 PRSS36 RLN1 TAC4 TG PRSS3 ALDH3B1 EPOR HDGF TRPM4 HAGH PTK7 CTSF TNFRSF11A BLK EPHA4 SNCA SULT1A2 FCGBP RARG CD22 C4BPA RIPK1 RLN2 LTBP3 PKN3 GUSB KBTBD2 ITK RAD51 WDR1 CHRNE LAMP3 BPHL PRKAA1 DAGLB CORIN ITGA6 ITGA1 KCNJ10 PGLYRP2 IMPDH2 ARSG NRXN1 SENP7 CEACAM6 TNFRSF21 MCOLN2 FBLN2 ALDH9A1 WNT16 NECTIN2 NEK7 HCN3 PIK3R1 RRM2B SERPINE1 KLHL36 BIRC3 KRT18 HKDC1 SLC40A1 VSTM1 ELOVL6 ADAMTS1 NEGR1 TYMP CACNG8 FKBP15 METAP2 GPC2 DKK3 SLC6A13 SMPDL3B COMT CCNB1 HLA-B FPGS ABCG1 HSD17B14 CD68 CDC42 F7 PTGDS PTPN1 SERPINB9 UGT2B17 CRISP2 GPR146 COLQ HTRA1 PSMB8 PCSK6 TNFRSF8 FOLR2 TRAP1 F2R PLIN2 CA6 SRPK2 PTK2B KIR3DL1 VIT JAM2 KLRC1 CSNK2A1 CYP4F22 IL1RN MGP TLR5 HRAS H3C2 ATR IK MARK2 MANBA HPD ITGB2 ITPR2 TNFSF4 LPAR3 IL12RB2 WNK1 PDGFD SPOCK2 ARNT TLR9 TNFRSF13C MAPKAPK2 CCL4L1 ACP2 CNGA1 NRBP1 KLHL8 NOD1 ITLN1 RIPK4 CDC42BPG SFRP1 IL16 TNFRSF18 SLC2A5 SQLE CD27 CYP2S1 PPWD1 FLT1 P2RY12 GABRD TCN1 PDE4B FES MAP3K9 GALNT2 SERPINE2 CCNE1 HAPLN3 PTK2 COL24A1 GPD2 LGALS8 INSL3 PPIA TLR3 BMPR2 STAT5B WNT7A KLHL26 C1QA IL17RA ALDH8A1 SCGB3A1 PRRT3 ACLY PIK3C2A VASH1 PPIG ULBP2 SULT1A1 PTPN12 ESR2 TUB IL6R NENF SIGLEC12 TUBD1 ITGAD SLC19A1 LGALS1 FCGR3A LSS CA8 SLC9A3 CD247 PDE5A TSSK4 STK38 ELANE DCPS IL31RA USP47 FASN DAG1 CD300E SLC12A3 HPGDS ACP6 ALOX5AP COL13A1 HIPK3 CASP6 MAPK1 ERP44 SERPING1 MAP4K1 NT5E SLK FLT3 FCRL5 CD101 IFNL1 CCL23 CCL5 HSD17B3 PF4 CBR3 CDH1 PROC PGD RNASET2 CBR1 PLD2 TRPC6 CES4A EIF2AK2 CST7 CXCL6 SLC44A1 FCGR1A P2RY6 LAMB2 ZAP70 CCR6 ATP1B2 KCNA2 TRPV6 BRSK2 NPPA FYN CD1E CCL8 NEK9 ENPP2 FGFBP2 GLO1 PRKCZ ODC1 SLC27A4 GSR S100A9 MIF GP1BA NAGLU SRPK1 MAPKAPK3 LTA SFTPB CD3E APOL1 GSTM2 AHR WFIKKN1 CD7 CD55 CAT PDE8A SAMD1 PTGER4 P2RX1 CLU PPOX MMP24 CAPZA1 GGCX GFOD2 ROCK1 ENGASE SLC22A15 OGA CASP2 FAM20C NOS2 CNDP1 IL24 YARS1 SCPEP1 CD1A TNFRSF1A ATIC AKT1 THBS4 MUC1 NUAK1 IL10 SLC5A3 LIG1 LMTK1 ACKR3 DLK1 FER CYP27A1 KLKB1 GALK1 PIK3R4 GART NISCH MAPKAPK5 LDLR CHST8 GBA2 UPP1 NCSTN GREM2 COL23A1 MMEL1 SCD5 ADAM9 CCNE2 RTN4R DDOST SLC12A1 NAE1 SFTPD HDAC7 PEPD LTBR PRKCI PPIL3 CRISPLD2 LTBP2 MLYCD TYMS CPT1A CD46 FCER2 MCHR1 KIR2DL1 FFAR3 TNFSF10 ACACA KBTBD11 TEK CD53 ACVRL1 VAMP2 SIRPG DDO HSD3B7 CYP4V2 LOX ANPEP QSOX2 DEFA3 SLC12A7 MPI APOBEC3A ANGPT1 PCYOX1L TNFSF14 TGFA NOS3 CTBS EIF4H CCR8 TNFAIP2 GSTT1 HIF1A LTB4R ULK3 SLC6A12 GPR55 SLC7A7 GPR35 CPXM1 IFNG STK39 STK24 VCP TSPO PXDNL JAK2 BRCA1 AURKB FKTN IL18BP C5 STK33 MAP2K3 ADRA2A GRK3 IL18R1 CRISP3 PTPN11 PPP1CA EPHB2 SYK LYZ CD6 P3H1 CD93 NR1I3 CDK2 CTSS MAP3K3 ERBB3 SLC7A8 MYDGF RBBP9 TRPV5 MAP2K1 MGAM SELENOS SLC15A2 ST3GAL2 RSPO4 CARM1 PNMT NETO2 CAMKK2 ADORA2A ATP7B PRKG1 MRGPRE CD300C GALC IL1R1 PTPN2 MCOLN3 SLC5A2 BCL2L1 PON2 EEF2 KCNT1 PDE9A PRKCB PAK1 STAT3 SLC29A1 ABCA7 LAP3 NAAA CDKL1 DAPK2 NMUR1 FAAH FCRL6 GALNS IFI30 HLCS NQO2 NUAK2 ALPL SENP6 MMP14 TUBE1 ITIH2 STAT6 ABCC5 PRKCQ CHL1 HNRNPA1 ROCK2 KCNMA1 SCGB3A2 COL5A2 MSR1 S100A8 CRB2 HDAC4 CPM TXNRD3 ADAMTSL4 PAK4 ENTPD1 ST3GAL4 ACVR2B IGFALS RAF1 MOK KLHL30 IGF2R CD177 KHK H3-3B EPHB6 MPL CNR2 GDF11 FAT4 PSENEN CD320 ORM2 SECTM1 GIPR GFM1 IMPDH1 PDE3B THBD GPNMB IL27 ICOSLG CDK7 ORM1 PDE6H IMPA1 NCR3 CHSY1 GPR19 IGFBP3 CYP4B1 SBK1 ACRBP HMGCR SCGB1C1 LRPAP1 CDK6 NR1D2 TNFRSF13B CDA ADAM12 LATS2 ABCC4 CD164L2 RNLS BCL2 TMED9 APP PDZD2 PGLYRP1 CDK18 CDK11B EVI2B ANGPTL6 ITGA3 VSIR TAB1 BMP1 H4C5 FSTL1 ULK1 CDK12 KCNN4 PLA2G15 EPHX1 LPAR6 PRKCA CD28 TTL DEFA4 C6orf120 CCR5 TRPM7 PARP2 CTSA FSTL4 UPK3A TRPC1 ITGA9 PCSK7 TRPV3 VN1R1 UGCG KCNK5 ADAMTS17 CD48 PARP4 EIF2AK3 MAP3K5 PDE7B WDR5 SPACA3 KIR2DL3 SERPINC1 PTP4A2 COL9A2 SDR42E1 GPC1 CGREF1 RPS6KA2 PRKD3 ADGRG3 MARK3 MAP2K2 EDN1 CDK3 CD1B EGFL8 ITM2B RRM1 CCRL2 WNT5B S100B SLC9A1 ROR2 H4C16 SMG1 PRF1 CACNA1E FGL2 TBK1 SCNN1A AXIN2 SLC22A16 CD8B SSTR3 OXSR1 MAP3K14 GPR65 TOP1MT JAG1 PRKCE SOAT2 PPIE DKK2 P2RY2 DHFR ALDH4A1 CD63 VIPR1 NLGN2 MAP3K12 CALM1 PLD1 BTN3A3 C1QB SELP IL10RB BCR CD1C FBP1 NEK3 COL4A2 GSK3B EGLN3 COL15A1 CHUK BMP4 KCNQ5 CD200R1 CD96 RNASE2 MINPP1 PROK2 TNNC1 NCAM1 CTSK CELSR1 SLC2A4 IL12A PLAA PTPRN CYP2C8 ADAMTS8 QPCT RIOK3 GSTP1 CAMK2D AGPAT2 BST2 SCARB1 SLAMF1 AMPD3 PAM SMO ABCC10 CPQ SRD5A3 CD58 S1PR1 ADA2 FOLR3 FCGR2B PLXNC1 CYB5R3 GPX3 PLK1 CPAMD8 TNFRSF1B CILP GSTO1 SMPD2 GSTM4 CCNH ADAMTS4 ME1 SIGLEC7 UBA2 CHST10 SELL CCR4 CHRNA2 GABRR2 P2RX7 HDAC1 SLAMF6 FCAR CACNA2D2 IGSF11 ICAM1 NECTIN3 CRELD2 EFEMP2 VEGFB OCLN MS4A1 ACVR1C TGFBR3 LGR6 LTBP4 SPINT2 EGLN1 TNFAIP6 MC1R BIRC2 ADH5 SERPINF1 HYAL3 NR1H2 PIK3C3 ITGAM ESAM HDAC10 LIPN KLHL20 HCAR3 PTAFR CD8A SCN2B FKBP1B AGER CD164 MATN2 FKBP11 GSTM1 GGT7 ALDH1A2 SCNN1D DSTYK HIPK1 CDC25A GMNN GPR132 FCRL2 PIP5K1C LAMB3 MAP3K11 RYR2 SLC12A9 VKORC1L1 LPL FKBP4 STK11 COL6A3 ALCAM GSTCD BRSK1 H1-4 TPSD1 MINK1 LILRB1 GAS6 IL11RA BRPF3 ABCA2 SEMA4B PLXNB1 PRKG2 LILRA1 PSMA2 GDF7 NEU1 CDC42BPB YES1 LILRB4 CD4 MGAT4A HPGD GPR135 CNGA4 CALM3 SCP2 ATP2C2 SLC6A16 BMP2K NID2 MAG SLC39A6 F13A1 ITPR3 IL4 LILRA3 PSMB4 NOTCH4 CD2 CCR2 GYPE BTD MUC16 PIP4K2C MITF PRR4 STK35 CRY2 IL34 FSTL3 GZMB TSPEAR PEAK1 GSTA4 FBN1 DPP7 HTR3B CHI3L1 TK2 CES2 DHFR2 PHKG2 ATF1 POLD1 NR3C1 FMO4 KLHL32 NCOA3 CATSPER2 ENTPD6 SERPINI1 LOXL2 TRPM6 MKNK1 LIPA KCNQ1 PTX3 CD40 ITIH3 MFNG GALNT1 NMB CXCL16 IL17D KCNH2 CD52 FKBP9 PI16 HTR3A STYK1 AQP1 THNSL2 PIK3C2B VPREB1 DHCR7 DGCR6 CHID1 HEXA FCRLA MMP8 NOTCH2 S1PR5 TLR2 LGALS3 GRK6 MYLK UQCC3 COL1A1 PSEN1 LRRN1 IL4I1 SERPINB6 DHRS4L2 NR3C2 PRNP LAMC3 SLC11A2 ERCC5 SPHK1 GGPS1 CCND1 TAS1R3 ZP3 CCL3 CD207 ADAMTS2 PTPRC ATP1B3 PDGFC NR1H3 LILRB5 TNFRSF10A C1QC CYP2J2 ERAP1 UGT2B28 WNT10B PAK6 MUC6 P2RX6 SLC7A5 TF CLCN1 HSP90AA1 STKLD1 SIDT2 PTPRA DHRS7 FZD3 CLK4 GPR83 TEX14 COL7A1 NEK1 LIPE TULP2 KLHL29 PTH2R PSPN PSMA4 CXCR4 BRD3 TPCN1 NR4A2 LIPH PRCP LTA4H HSD17B7 EFNA1 HFE RHCE EPHB4 C2 MSLN NEK6 B4GALT1 TNFSF8 MASTL CACNA2D3 IGFBP4 ATP2A1 SPOCK1 ITGA10 PSMA7 S1PR3 IFITM1 XCL1 TTK ERBB2 CLCN3 GRK7 FGF9 PRTN3 IL40 COXFA4 NFKBIA B2M SLC16A1 SMPD1 CDH2 PXDN HTRA4 DPP9 HLA-DRA LIPM TPBG PSMB5 TGFB3 MAP3K8 STAT1 LDHA BSG CTLA4 CTSB NOTCH1 CD47 UCHL3 FNTA EXTL2 SLC41A2 CLCF1 CSNK2A2 GSTZ1 LRRC4B CD300A COL8A2 COL6A1 BOLA1 PPARD ITGA5 PIN1 MCOLN1 TNFSF13 ST6GAL1 IRAK3 CD302 SIK3 GRK4 LMAN1 SCG5 ITGB1 TRPV2 WNK2 GPR15 ATG4B DCK SCN5A DEAF1 TNFRSF9 CD300LD S100A13 VCAN PSMB6 HIPK2 KIR2DL4 VKORC1 EIF4E MKNK2 ENG SNAP23 COL17A1 KLHL17 PIK3CG FCGRT SERPINA1 ANG RB1 PDCD1 KLK1 HSD17B11 TBXAS1 PRSS33 VIPR2 FDPS BMP6 ST14 MAST2 CHST11 BPI DAGLA CCL2 LIPC ICAM2 APOM KLRK1 OPN3 PRKD2 TUBB1 TTBK2 CALM2 POR SPON2 DNMT1 REG4 PRKCSH CHI3L2 MAP3K6 F11R AOAH LYPD5 PDE6B PTGER2 SLC12A2 PLA2G6 ABHD12 SLC29A2 PKN1 SLC3A2 KLRD1 ULK2 PLA2G12A ACTN4 SMAD3 ACVR2A RORA HSP90AB1 IMPA2 SLC22A1 CD160 CYSLTR2 EPHX2 FBLN5 BCAT1 ERN1 KCNA3 ADAMDEC1 IGF1R DHRS7B VWF H1-0 TAOK3 FASLG MCL1 COPA SIRT2 HEBP1 COQ8A ADAMTS13 EPDR1 RAMP3 LACTB SLC24A1 PTGS2 MASP2 LGMN SLC5A11 PIGT EMILIN2 SF3B3 KLF5 SLC67A1 MAST3 PSKH1 LCAT RELT SPEG TMED10 NGFR CAMKK1 ARSA KYNU UGGT1 DNASE1L3 MAPK6 GZMM RPS6KB1 BTN3A2 DLD GNLY PSMB9 CR1L PCYOX1 MUC4 HPX PPAT GBA1 GDF15 STAT5A DHRS12 HPSE IL23A RNASE6 SGK1 CHRNB2 TEX101 VMO1 HNMT PLAT LRRK2 CYTL1 EPHA10 MBNL1 VRK1 PIP4K2B EGLN2 USP7 AMY2B IL12RB1 AHCY S1PR4 SNAP29 PKD2 CYP17A1 RYR1 P2RX5 FCGR2A COL9A3 SLC1A7 MAPK9 IL32 JAK3 CYP51A1 PSMB10 DMKN FGFR4 MGST1 SGSH APOD TAF1A RELA SCRG1 MFAP1 PSMA6 CD300LF GPR84 PRLR CD83 OAS1 IVNS1ABP IFNAR1 MMP11 IDE FDFT1 BRD2 HLA-G TMED1 GANC GPR20 IL21R EP300 DRD4 ADAM8 MAN2B1 CLEC10A CCND3 SLC6A6 TRIO CD248 TOP2B ABAT GSN SARAF GPX7 CAMK4 DMPK TSHR FMO5 NR6A1 ANGPT2 DPYD AURKA MMP19 CYP2R1 GRIK4 MST1 GPM6A GPR161 P4HTM TGM2 CDKL3 ALDH5A1 BMPR1A NAGA MMP28 STK3 PPIL2 GAPDH APOBEC3G SCN9A CMKLR1 PLSCR1 COL4A4 NR2C2 ALDH2 LGALS9 CX3CR1 TACR2 PTPRB TFPI CETP PLAU PPARA CAMK1D ANTXR2 IL17RB CD5 SLCO5A1 TNFRSF17 KCNA6 TP53 APOA2 CPT1B TUFT1 LAIR2 MMP1 LGALS3BP LRRN3 MAP3K1 C1QTNF6 AKR1C2 NELL2 GUCY2D PIK3IP1 BCL2L2 CYP4F3 TESK1 PARM1 PDE8B ASIC3 SELPLG PDF OPN1SW CA14 IGLL1 IL2RB CD200 TUBG2 LAMC1 CD9 PIK3CD ADAM28 KCNG2 CALCRL RECQL RARB TMEM9B CDK13 LILRB2 NTSR1 WEE1 CTSC LYG1 TRIB3 CA11 GLP1R ADGRG1 COL4A1 PLGLB1 DUSP3 BRAF ENPP3 BAD FCRL3 MMP9 IL1R2 ADORA3 CACNA1D ABCB1 FGF2 KCNK6 CSNK1G2 SEMG1 IL17RE IL10RA KLHL6 STIM2 OLFML2B GNS PTGIR PDE4D GRIK1 RAMP1 ITGAL TLK1 RXRA RAB35 IDO1 IL4R HSP90B1 FXYD2 IL33R MAP3K13 KARS1 SNRK TECTA PTPRG RPN1 GNPTG PTGES PPIF ICAM3 POLB ATP2B4 GSTK1 HCAR2 DPEP2 PRPF4 CLEC3B GDF10 SRGN MAP3K7 KCNJ11 RNASEH1 CD81 SUCNR1 RTN4RL1 SLC47A1 PLCG2 MAPK7 AGA ANXA1 LMCD1 ENHO CDK20 VAMP8 CACNB2 XCL2 UTS2 TTN OLR1 BTNL8 PKD2L2 IL6 PIK3CB VCAM1 ECRG4 KLHL22 TRPV4 CD44 SPN CYP4F12 PIGF GFM2 SFRP5 DNPEP GFER OXTR CDK10 PTPN13 CDC7 CCR9 ACVR1 SIGLEC5 PPIB CD180 RNPEP SLC4A1 GRIN3B IARS1 ANXA2 MMP17 TSG101 LPAR1 PIP5K1A LTB4R2 CREG1 TOR2A PODN PTPRF PRG4 PSMG3 CDK11A GGH MMRN2 GSS KCNH8 PGGT1B NRP1 HTRA3 CXCR6 CASP7 LRG1 GPR171 UCHL1 PCOLCE2 NFKB1 CD3G CRTAP ESR1 AKT2 RANBP2 SEMA6B PTGFRN PI3 ADRB1 IL6ST IGSF8 GRIN3A IMPG2 GLUL TNXB TGFBR1 CFD VEGFA MAN1B1 C4A SFN SCN3A HBEGF RIOK2 NEK10 NLRP3 KEAP1 LRRC17 PTPRS LEP ABCC3 CELSR3 SLC22A31 GUCY2C JUN VRK2 F12 ALOX12 ILK INHBB FGFR2 ASGR1 IGLL5 SLCO4C1 DYRK1B CYP11A1 PROCR CD34 TNIK CCND2 SMPDL3A GGT1 SSR1 STK32B NAT1 MADCAM1 GRIN2D FKBP2 CES1 CDK15 EPHA1 H1-2 CSNK1G1 NUP62 CR2 ADAM23 RIPK2 THSD1 PLA2G2C ENPP5 EPHB3 CNR1 CASP3 DHRS13 TXNRD1

Column: 7800569.f1.xlsx-Table_S3-Gene; 7800569.f1.xlsx-Table_S4-Exposure
Genes (11): HLA-C SLC5A6 NEU1 ABCG2 EP300 P2RY14 BLK ATRAID CDC42 IL33R IL18RAP
